Gene lists read by software from the paper's tables and supplementary files (Rummagene). Names were converted to human gene symbols, whatever the organism studied; row order is not kept.

Genes (5): IL10 IL17A IL4 IL6 OCA2
Column: copd-14-699.nxml--Cytokines
Caption: but we did not find significant correlation between them. The results are presented in **Table 3**  Spearman’s rank correlation test of cytokines and qRT-PCR-confirmed lncRNAs in CD4+ T cells from the AECOPD patientsP-valueIL-17AIL-10IL-6IL-4TNF-α

Paper: PMC6440447
